Paper: PMC7513746
Gene lists read by software from the paper's tables and supplementary files (Rummagene). Names were converted to human gene symbols, whatever the organism studied; row order is not kept.

Column: peerj-08-9975-s002.xls-UP-elements
Caption: and 56 genes were down-regulated (Fig. 1). The more detailed results are shown in **File S2**  The full list of differential expression genes from three independent data sets (GSE45827, GSE38959, GSE65194)  Click here for additional data file
Genes (620): FGFR3, SMC4, GSDMC, TLR1, COL3A1, CBS, ATP1B3, CENPH, MMP11, P2RY1, H2AC25, MYBL1, SHMT2, CENPU, H2AC14, NCF2, H2AC17, TCF7L1, COL1A1, MAD2L1, COQ2, H2BC14, PSAT1, NUSAP1, COL27A1, PABPC4L, KCNK5, CDT1, CDKN2B, TIMM8A, NFE2L3, WDHD1, HLA-DOB, CRYAB, CCDC77, TMSB15A, GLS, SLC6A9, GJC1, RHBDF2, CHI3L2, MX1, RAD51AP1, ACER3, PPARA, H1-3, TMSB15B, MSLN, RSAD2, CENPF, DLGAP5, MYC, LOXL2, COL11A1, CDCA3, DSG3, SEPTIN3, CDCA7, SOX11, SLFN11, RFC2, C2, NMU, GZMB, ARHGAP11A, AMD1, ZWINT, SLC7A5, PARPBP, KPNA2, LDHA, ARL9, CDCA2, FERMT1, ROPN1, CNKSR3, FAM171A1, SRGAP2, KLK7, RGMA, CDC25B, HERC5, SFRP1, ART3, H2AC11, SLC16A3, SCD, DCK, IDO1, IRX1, CDC45, HK2, MMP7, DSN1, MMP1, TMEM200C, SLC6A14, HACD1, H2AC4, RRM2, CDCA5, LHX2, NEK2, SKIL, TRIM2, UBASH3B, BMAL2, LAPTM4B, TCF19, GPR137C, BLM, CD38, DSCC1, CDK1, B4GALT2, FADS2, HOMER3, PMEPA1, SLC60A1, TEX30, DEUP1, CKS2, SKA2, CSTB, COTL1, SPAG5, FAM111B, ANLN, PIF1, CENPP, ORC6, MKI67, E2F3, MND1, H3C2, DSC3, VASH2, DIAPH3, CDC20, TMSB10, TRIM29, RTP4, CALB2, SLC25A37, BPNT1, HSPA13, CMC2, RUMY4, ECT2, IFI30, VGLL1, KIF4A, CT83, H2AC16, UCHL1, LEMD1, LMNB1, CIT, H3C8, GINS4, RACGAP1, PDE4D, HMGB3, PM20D2, CGAS, DEPDC1, PSMD14, A2ML1, VEGFA, KIF18B, DHCR7, CDC25A, H2AC19, PLA2G4A, KRT23, HASPIN, LARP6, CLEC7A, ZIC1, LAGE3, CTSC, FOXC1, PHGDH, VANGL2, KNL1, FANCI, MEX3A, SIX1, FANCA, ATP6V1C2, S100A2, RPP25, LOX, SHC4, PNP, SGO1, FNDC1, CDKN2A, PLK4, TMPO, CXCL9, HELLS, GNG4, H1-2, GABBR2, GABRP, STOX2, KCNG1, JPT1, MELK, ITGB8, ZBED2, DSC2, FDCSP, CCNB2, GLIPR2, DESI2, SPON2, CCN2, PKP1, RARRES1, DDIAS, GPRIN1, KRT6B, PAX6, MMP12, SLC2A1, BCL2A1, STMN1, KIF23, MCM2, SRD5A1, PRICKLE1, GPSM2, SPC24, KRT5, BIRC5, CCL8, H2BC9, LCN2, HSD17B6, SKA3, CCL20, ASPN, HOXB7, SDC1, H2BC3, H2BC11, PXDN, KIF18A, PCSK9, RAB5IF, KIF15, MTPAP, H2BC15, CCNB1, NCAPG2, CENPA, TICRR, CHAF1B, H2BC26, HRH1, EPPK1, HS6ST3, NDC80, MID1, MCM4, COL4A1, CTHRC1, TMEM158, PLAAT1, TMEFF1, VANGL1, RTKN2, MTHFD1L, ME1, IFI27, MTARC1, PAQR4, PRR11, SHCBP1, TLCD4, TTLL4, GMPS, PCNA, NPR3, ECE2, TUBB3, WWTR1, MUC16, GCNT2, TTYH1, CXCL11, TTC22, NUF2, DHFR, ZNF367, COL1A2, PIMREG, CIART, PLK1, HJURP, UBE2T, ROPN1B, CIP2A, SQLE, GPRC5A, PXDNL, RRAGD, TK1, SERPINB5, HORMAD1, DEPDC1B, LY96, BCAT1, SPC25, S100P, SECTM1, TOP2A, AURKB, MED30, NCS1, SCRG1, METTL21A, RAD54B, KCNQ4, DRC9, COLGALT1, THBS2, EDN2, ULBP2, ADAMDEC1, RNFT2, NCAPG, PIR, CTSV, RASGEF1A, SOX8, MRPS17, TFCP2L1, LMO4, EN1, MARCO, XRCC2, MIA, TBC1D31, KCNN4, PIM1, CHAF1A, CKAP2L, H2AC7, GTSE1, CDC7, FOXM1, BTG3, POLQ, CHEK1, PSRC1, LAMP3, E2F1, CCNYL1, CLSPN, PLEKHB1, APOBEC3B, BORA, S100A8, TFDP3, DDX39A, YWHAG, H2BC5, DTL, TRIM59, CDCA8, GINS1, LY6D, H2AC21, MELTF, GPM6B, NRTN, RBL1, CXCL10, COL9A3, XG, TBC1D7, ASAP1, NFIB, DGAT2, GEN1, ZNF462, ANP32E, FEN1, PRAME, DLX6, HMMR, KLK6, BUB1, CAMP, DOLK, ASB9, PYCR1, H2AZ1, ABCC4, IQGAP3, LRR1, CCL18, TAP1, CEP55, ICAM1, KIF11, CENPV, H2BC17, KIF14, PCLAF, FRMD3, LTBP1, AURKA, RANBP1, MTFR2, ASS1, CCNE2, VCAN, PTTG2, CDKN3, IMPA2, H3C11, TM4SF1, CDC6, RABIF, PRKX, CKS1B, PTCHD1, C16orf95, ZWILCH, PCOLCE2, CHEK2, CDKN2D, TIPIN, COL5A2, CHI3L1, MICB, FADS1, GPC4, CEP76, PSMA7, ASPM, TUBA1C, CHRNA5, GINS2, YEATS2, H2BC21, NDRG2, TTK, VMA21, QPCT, EIF4E2, UBE2S, AHNAK2, RDH10, LDHB, WARS1, PRDX4, MAPK4, LIN9, PTX3, TPX2, C9orf40, IL4I1, H1-4, SYNM, KIFC1, RNF150, KNTC1, BCL11A, TMEM132A, CHAC2, CENPI, CDH3, SKA1, TTYH3, ACTR3B, PTTG1, SLC16A1, B3GNT5, E2F2, TALDO1, RMI2, ZNF695, GJB2, CENPW, C19orf53, LRRC55, TROAP, SGO2, CENPK, LRP8, JPH1, RHBDL2, RAD54L, TTC13, UBE2C, MDK, ST8SIA1, HPSE, PIK3R3, COL8A1, H1-1, ADAMTS4, GRPEL2, ALYREF, PBK, PMCH, CCNA2, CD163, PRC1, ELAVL2, KIF20A, MLF1, INAVA, MCM10, GGH, GLDC, INHBA, PGBD5, H2BC12, LBR, PRTFDC1, TPM3, NUDCD1, NDRG1, TYMS, ELF5, RASD2, MRPL47, RNF182, KIF2C, CNIH4, CHML, E2F8, CKAP2, RAB35, POP1, H2AC8, MRPL13, RPL39L, FABP7, NCAPH, KNSTRN, FN1, PROM1, PKMYT1, BICD1, BBOX1, CP, RAD51, S100A9, ABRACL, MASTL, UHRF1, NACC2, COCH, ATL2, EZH2, ELF4, TRIP13, PHF19, C11orf96, PNPLA3, ATAD2, NMB, CRABP1, NCAPD2, KLHDC7B, TACC3, H2AX, OGFRL1, UGT8, MATR3, CDKN2C, GBP5, TAF4B, CENPL, NEURL1B, GAL, INCENP, CBX2, OIP5, SOX10, CCDC150, KLK5, MMS22L, CDCA4, SUV39H2, EXO1, IL27RA, PLCH1, KLK10, SACK1D, FABP5, BRIP1, RFC4, NUDT5, CENPE, IGF2BP3, ANKS6, ESCO2, KRT16, KLHL7, PLOD2, SLC25A5, CAMK1D, BRI3BP, CTPS1, FOXK2, CCNE1, H2BC13, CENPM, CD99, BUB1B, PPP1R14C, SOAT1

Column: peerj-08-9975-s002.xls-DOWN-elements
Genes (475): C14orf132, TBX3, CRACDL, ARHGEF38, SELENOP, KCNMB1, CRIP1, RAB27B, CMYA5, DST, PPP1R3C, CXCL12, CHL1, ANXA9, SIGLEC15, NDN, CAMK2N1, OR5P3, NBEA, SEMA3G, CLSTN2, MAOA, AGR2, SEMA3C, KCNMA1, PLAT, C1orf115, AZGP1, AOC3, EVL, CAPN8, COL4A6, DUSP4, RET, TAT, CLIC6, NFIA, TMC5, CBX7, TESC, SCNN1A, PRICKLE2, GFRA1, VIPR1, THBS4, MSX2, SNURF, ZFYVE16, SERHL2, PLPPR1, CELF6, CYBRD1, CNTNAP2, TSPAN1, PSMG4, SCN4A, SP2, ABCG2, SPATA18, KIT, MGP, GASK1B, EPB41L4A, LTBP2, LCA5, FOXP1, REEP6, IL6ST, CIRBP, GRB7, KRT15, INHBB, EPB41L5, FGF1, RHOJ, SEMA6A, NAP1L2, ACACB, GRPR, DYNLRB2, TECPR2, FBN1, DKK3, TBC1D9, GALNT6, TSHZ2, C9orf152, COX6B2, NAV3, MLPH, FRY, SPAG8, MYH3, HBB, GSTT2, OXTR, RHD, ERBB4, PNMT, LPCAT2, RAI2, RHOB, IL33, CEACAM5, LIMA1, SCGB2A2, KCNE1, DMRTC1, SYTL4, SYT17, TMEM144, RBMS3, TSBP1, DCLK1, SPOCK1, FAXDC2, SCUBE2, CX3CR1, GLI3, ALDH7A1, DNAH5, CXCL14, CYP4X1, TGFB3, ABLIM3, PGAP3, BTNL9, COL4A5, NAV2, ADH1B, TOX3, ACOX2, PIGR, SCN2B, NEBL, MYBPC1, PEX11A, ABAT, ECRG4, HOXA4, MAST4, CA12, RFLNA, TUB, HS3ST4, NRG1, FGF14, N4BP2L1, SEMA6D, COL17A1, NPY2R, AR, ANGPTL7, SH3BGRL2, PRKD1, NR2F1, KCNC2, AMIGO2, SCGB1D1, SLC16A6, PDGFD, MAMDC2, CDO1, TRIL, PRR15L, STARD10, PPP1R14A, PAK3, CXCL2, MUCL1, POTEB3, CADPS2, RAB17, GPR160, CACNA1C, FABP4, SLC26A3, DHRS2, ELAPOR1, VAV3, MYH11, XBP1, RSPH1, NECAB1, PDK4, TUBB2B, DNALI1, CCDC80, ZG16B, GSTM3, REEP1, FAM174B, TPSB2, LFNG, INPP4B, F2RL2, NAT1, SFRP4, PTHLH, HOXB2, MATN2, ADAMTS15, ADAMTS5, OGN, PRR15, SYTL2, SMYD1, TTC39A, CFAP43, CDK12, COX7A1, RNF128, ARHGAP20, XKR6, MUC1, NPNT, SLC1A1, LRP2, PDE1C, SYNPO2, LUZP2, PCDH7, SYTL5, JAM3, JCHAIN, PDE2A, ALDH3B2, CNN1, TFAP2B, RUNX1T1, TGFBR2, SIDT1, ATOSA, ABI3BP, TRMT9B, STARD3, WIF1, CFAP70, DCDC2, SHISA2, ERBB2, CLDN11, LIN7A, ZNF703, ARL4A, EGR3, RERG, MAGI1, DRC11, RIC3, GPRC5A, GATA3, ZNF175, CNTNAP3, CELSR1, TMEM45B, SCGB3A1, ANO1, SCN7A, TP63, GPD1L, C1orf21, ACSM1, MAPT, WFS1, DCN, PDGFRA, TPRG1, TMEM237, SLC7A2, TSGA10, COL14A1, CA8, SLC40A1, SLC22A23, GRAMD2B, CD200, MAP2K6, GREB1, FAM241A, AFAP1L2, POTED, IGF1R, LETM2, SBSPON, RALGPS2, KRT5, TPSAB1, KIF5C, SP100, IGF1, NEDD4L, FMO5, CPE, KLHL13, IRX2, SLC44A4, ITGBL1, FAM110B, DNAJC12, ATP1A2, ACTA2, GPRC5C, SLC7A8, ADGRV1, HOXA7, GALNT10, PTGER3, CEP126, SPARCL1, TCEAL7, TPTE, ITIH5, ITGB5, SMIM14, AGR3, SDR16C5, EEF1A2, GRIA4, CMBL, SPDEF, JAM2, THSD4, BEX1, HOXA5, LIFR, BIK, BCAM, ITGA11, AK5, SNRPN, ADRA2A, ROBO3, ZNF214, CEACAM6, NXNL2, SCN4B, MASP2, ETV1, CLCA2, PWWP3B, PDGFA, ASPN, NTN4, NME5, ABCC11, SLC27A6, ATP7B, MIEN1, AFF3, RAB26, TENM2, RAB30, ORMDL3, MME, CACNA1D, CLXN, ESR1, ALCAM, PDZK1, JADE2, IRS1, TMEM150C, CCL28, PIP, POTEC, UGT2B28, TIMP3, C19orf33, SLITRK6, ANKRD30BL, IL20RA, APOD, AREG, COL10A1, GUCY1A2, RERGL, SRARP, HOXB3, SOCS2, ENPP1, CSRNP3, KITLG, HTRA1, ACKR1, DMKN, BHLHE41, HOXA3, ACADSB, ITM2A, CAPN13, BCL2, FOXA1, LAMA3, PGR, IGSF9B, PTN, GSTM2, TFF3, SAMD5, EDN3, CTTNBP2, TMTC1, OMD, NTRK2, VEGFD, NOSTRIN, CCDC125, TMEM26, TNS4, BEND5, DCX, TM7SF2, KIF5A, TTC6, ZCCHC24, CCDC158, STC2, FANK1, APBB2, HMGCS2, FBXL7, FSIP1, FMOD, GPRASP1, ADIRF, GRAMD1C, ARFGEF3, DACH1, SCGB1D2, IQUB, PI15, TFF1, SPRED2, LRRC17, GSTM4, FBP1, CPA3, SEMA5A, PDLIM3, SYBU, CYP4Z1, NRG2, CD36, MPPED2, KCNJ16, ANKRD30A, TPM1, CAVIN2, ZMAT1, SLC2A10, CYP4F11, FAM110C, ENTREP1, HID1, PIK3C2G, DMD, HOXA9, MYB, NTF4, FOSB, HCAR1, STEAP4, SLC4A8, NRSN1, LAMP5, DEGS2, BBOF1, LAMB3, GRP, DAAM2, BMPR1B, ZEB1, CILP, FAM47E
